Paper: PMC5884799
Source: Rummagene, which extracts columns of genes from supplementary tables. Genes are given as human symbols even where the study used another organism, and not in the table's order.

Column: 41598_2018_Article_24032.nxml--Gene
Caption: The remaining **2**  Most significant, correlated and deregulated molecules after treatmentlogFCaRSAD2MX1IFI44LIFI27BIRC4BPHERC5ISG15SIGLEC1SPATS2LPLSCR1USP18EIF2AK2IFI44IFIH1OAS2EPSTI1
Genes (16): EIF2AK2 EPSTI1 HERC5 IFI27 IFI44 IFI44L IFIH1 ISG15 MX1 OAS2 PLSCR1 RSAD2 SIGLEC1 SPATS2L USP18 XAF1
